Gene lists read by software from the paper's tables and supplementary files (Rummagene). Names were converted to human gene symbols, whatever the organism studied; row order is not kept.

Genes (16): CRIP1, DEFB1, EGFL6, FOLR1, GPM6B, LPAR3, MPPED2, MPZL2, MUC16, POLQ, SCGB2A1, SCNN1A, SPON1, SPP1, VWF, WFDC2
Column: pr500500d_si_002.xlsx-78_Peptides-78_peptides_were_used_for_the_comparison_of_CID_HCD_and_QQQ_CID
Caption: pr500500d_si_002.xlsx

Genes (32): ADAM17, AKT1, ARAF, CBL, DUSP4, DUSP6, EGFR, ERRFI1, GAB1, GRB2, HRAS, KRAS, MAP2K1, MAP2K2, MAPK1, MAPK3, NRAS, PDPK1, PEBP1, PIK3R1, PIK3R2, PTPN11, PTPRE, RAF1, RASA1, SHC1, SHOC2, SOS1, SOS2, SPRED1, SPRY4, TGFA
Column: pr500500d_si_002.xlsx-137_Peptides-137_peptides_were_used_for_the_comparison_of_HCD_and_QQQ_CID
Caption: pr500500d_si_002.xlsx

Genes (48): AMPH, ANKRD27, ANXA11, ASGR2, C3AR1, CD48, CD79A, CDK1, CEACAM1, CEBPG, COL11A1, COL3A1, CYBB, DLGAP5, ERMP1, ETS1, EVI2B, FCER1G, FCGR2B, GPR20, GYPB, KIF15, KIF2C, LIMS1, LYL1, MCM10, MELK, OSGIN1, PEPD, PES1, PIK3CD, POU6F2, PRODH2, PTPRC, SFTPA1, SFTPA2, SIX6, SLC7A9, STARD3NL, SYK, TARS1, THBS2, TLE1, TOP2A, TSPAN14, URI1, ZNF507, ZNF592
Column: pr500500d_si_002.xlsx-92_Peptides-92_peptides_were_used_for_new_CE_equation_validation
Caption: pr500500d_si_002.xlsx

Paper: PMC4184450
